Source: Rummagene, which extracts columns of genes from supplementary tables. Genes are given as human symbols even where the study used another organism, and not in the table's order.

Genes (9): CTCF, GATA1, HBB, HBD, HBE1, HBG1, HBG2, SPTA1, SPTB
Column: 41467_2020_14362_MOESM4_ESM.xlsx-Suppl_Fig_5-Normalized_ChIP-seq_Signal

Genes (8): HBB, HBD, HBE1, HBG1, HBG2, SPTA1, SPTB, TAL1
Column: 41467_2020_14362_MOESM4_ESM.xlsx-Suppl_Fig_5-Unnamed_15

Paper: PMC6981169
